Gene lists read by software from the paper's tables and supplementary files (Rummagene). Names were converted to human gene symbols, whatever the organism studied; row order is not kept.

Genes (8): MMP9, MMP2, CDK1, GAPDH, EGR1, CDK6, CDK2, CDK4
Column: 12672_2024_Article_1611.nxml-Table_1-Unnamed_0

Paper: PMC11599674
